Paper: PMC5679632
Gene lists read by software from the paper's tables and supplementary files (Rummagene). Names were converted to human gene symbols, whatever the organism studied; row order is not kept.

Column: pone.0187948.s005.docx-0-GENE
Caption: effect on the gene product and likelihood of pathogenicity, are detailed in S4 and **S5**  List of all genetic changes analyzed in the study population.(DOCX)  Click here for additional data file
Genes (14): PRKAG2, GLA, LAMP2, JPH2, TNNI3, TNNC1, MYBPC3, MYH7, TNNT2, LMNA, MYL3, TPM1, TTR, ACTC1

Column: pone.0187948.s003.docx-0-Sarcomeric_Genes
Caption: currently known to cause HCM were analyzed using next-generation sequencing (NGS) in these samples (**S3 Table**)  List of previously implicated genes in HCM.(DOCX)  Click here for additional data file
Genes (9): TNNC1, ACTC1, MYL3, MYH7, TNNT2, TPM1, TNNI3, MYL2, MYBPC3

Column: pone.0187948.s003.docx-0-Non-Sarcomeric_Genes
Genes (6): PRKG2, TK2, CAV1, GLA, LAMP2, TTR
